Paper: PMC12644367
Source: Rummagene, which extracts columns of genes from supplementary tables. Genes are given as human symbols even where the study used another organism, and not in the table's order.

Column: 12672_2025_3972_MOESM1_ESM.xlsx-gene-symbol
Genes (841): RNFT2, GXYLT2, BRCA1, ENPP5, ARHGEF37, PCK2, BTG2, VWC2, MELK, SMYD1, DCLK1, NUDT6, SC5D, TDRKH, S100A8, HOMER2, HTRA1, FNDC1, PLAAT1, CHST3, KIF18B, CDCA5, COL5A1, HTRA3, EFNA2, SMOC2, DBF4, KLHL5, SLC6A1, SKA2, COL5A2, PGBD1, HOXB13, SOWAHC, ZNF780B, CAPS2, TMEM98, STIL, MARS2, ECT2, SEMA6D, E2F5, MACROD2, THBS2, IL6ST, LRRC15, LAD1, TCF19, KIF23, FAH, ZFP42, TMC6, CENPM, GPC6, SOX11, ZNF655, MCC, DONSON, ZWINT, PXDN, MSANTD3-TMEFF1, NID2, BEND3, NCAPG, PCLAF, FN1, VWA5A, ARHGAP11B, LRRC14, ZNF658, ABCD3, LPCAT1, C1QTNF5, AHR, PYDC1, SBSN, PLPP4, DEPDC7, NANOS1, SIX2, SYCP3, CHST15, MEX3A, ARPC1B, CORIN, OSGIN2, AGT, BLZF1, SYNPO2L, RASSF8, LRR1, CLDN1, COL11A1, DBNDD1, ABCC1, AXIN2, CCNE1, BCL2, SPTSSA, TFRC, DCAF13, SLC16A4, S100A9, RNF180, CKAP2L, ADAMTS16, CENPA, C16orf46, TUBG1, ADAM30, CEP55, TNNI3K, TREM1, CHAC2, TOP2A, ADAMTS8, ACSM1, TNRC6C, RTKN2, SAC3D1, NOX4, ASF1B, ADAMTS2, THEM6, SKA3, SHISA6, SKA1, SORBS2, IGFBP4, CENPL, LZTFL1, DENND5B, MMP13, DYNC2H1, SPARC, GALNT14, KCNQ4, KREMEN1, ESS2, NINJ2, BEX2, MCM2, TATDN1, GREB1L, SLC38A11, TNFSF4, ZNF551, ANKRD20A1, HES6, ITGA11, CDH2, EIF4EBP1, SLC12A8, OIP5, CYS1, MRPL15, MYRIP, LMCD1, LOXL1, PRR7, BEX4, TTK, OLFML2B, KNL1, STARD13, CBX2, UBE2C, RAI14, CCDC150, BEND5, RAC3, PANK1, MAGI2, AURKB, SAP30, LAMA3, RUMY1, FEN1, NOVA1, SRPK3, GLIS2, CDON, SEMA3E, RAD51, GMNN, G6PD, CDK1, TNFAIP6, CCDC146, TRIM59, ZMAT1, SLC38A5, ME3, ESRP1, EME1, POGLUT2, PDSS1, PHB1, KIF2C, MTFR2, FAP, OGFR, C3orf80, NFASC, CRACR2A, CYP4F22, TMEM97, TMEM45A, DIXDC1, APOBEC3B, NME1, COL12A1, AGTR1, CENPN, GREM1, TRPM8, RGS16, ABCA5, TINCR, FGFR2, FAM24A, CDC20, LMO7, NUF2, DMKN, TMEM158, SACK1H, SERPINH1, ZNF395, MCM10, GSTT2, PGD, CTDSPL, FBXL6, AIG1, VAMP7, PDXK, GNG12, TLCD1, KIF13B, GALNT13, ATP10A, IGSF5, CENPF, KRT6A, SKP2, ZNF469, COL8A1, EPHX2, CX3CR1, LACTB2, ENC1, FADS2, PLK4, ITGB5, C5orf34, CAPS, NPW, ZNF572, ARMCX1, MTHFD2, GRK6, TDO2, HEBP1, RFC3, ZNF596, C5, LIMA1, CDC42EP4, SLC43A1, LIMCH1, MTFR1, CCBE1, SIM2, ZCWPW2, ARHGEF28, KIF11, C8orf33, MIS18A, SHLD1, SLC52A2, CALML5, DCBLD1, DHCR7, C14orf132, CDCA8, SDC1, CD55, CXCL8, ARMCX5-GPRASP2, BUB1, LAGE3, SALL3, RGS4, FRY, WDHD1, PYCR3, PRR16, MNX1, PIF1, NUSAP1, CFAP95, SEC16B, CELF4, PPEF1, SPHK1, MYBL2, SETBP1, CST4, ADGRG1, CCDC68, JADE2, CDC7, PYROXD2, DNAJB12, LOXL2, COL24A1, CCDC30, BIRC5, FAM117A, ATAD2, SPC25, BGN, LRP8, FMOD, EXO1, BOP1, CEP126, ABLIM3, P4HA1, SHCBP1, LRRC59, NAV3, SPART, STON2, MXI1, GPX8, PAX6, MCM4, NXPE3, DBN1, FCGBP, CDCA2, CSTB, SLC24A2, NOSTRIN, PTGER3, EZH2, ACAT2, TYMS, CDT1, NR1H4, SPAG6, SPOCK1, HMGA1, TMEM68, KDELR3, PIGW, PTPN21, KIF20A, RAD51C, RAB31, ELAPOR2, ZNF367, H4C1, DENND4B, CAMK1D, JPT1, SPATA18, ASNS, UTS2B, ANLN, NR2F2, FREM3, MYCN, JPH1, CNTN3, SLC26A3, RAD51AP1, MRPL13, ACOT7, HMMR, SLC39A4, ALYREF, GLIS3, CA9, AK5, CASP14, TMPRSS13, UBE2QL1, CHCHD7, SANBR, INAVA, DEPDC1B, ATP1B4, C1QTNF3, WDR86, GINS2, QDPR, GSTM2, KPNA2, TDRP, ADAMTS12, KRT222, INHBA, CYC1, PCNX2, CDC25B, FANCD2, ARMCX2, OTUD6B, ANTXR1, ULBP2, FZD2, FBXO5, ZDHHC13, MASTL, ENOX1, BAIAP2L1, ALPK2, BCAT1, FOXM1, CDKN3, LIN9, CENPK, PEBP4, SMC2, HOXB7, ZNF283, PBK, PTK7, TIMELESS, HMGB2, SQLE, CDC25C, CIRBP, PCM1, DEFB132, CLEC5A, HS3ST3A1, WDR38, GAS2L3, THRB, PLCH1, RAD54B, ERMN, COL6A3, DIAPH3, HILPDA, TOM1, COL8A2, CENPI, FADS1, SYNGR3, ADAM12, UNC5A, ULK2, ARSB, SCGB3A1, CBX7, RGS5, CTPS1, CENPU, RNASEH2A, DTL, MEAK7, PSMD12, POLQ, BRIP1, U2AF1, HOXC13, SLC22A17, CHSY3, DSCC1, CCNA2, ECHDC2, SYNDIG1, SGIP1, RFC4, KIF26B, IGFBPL1, MND1, CHD7, HPRT1, RIPK2, NPY2R, ESCO2, DZANK1, TENM4, SAFB2, LMNB1, SLC16A10, AEBP1, POP4, CHEK1, RTN4IP1, PHLDA2, KIF18A, DEPDC1, ANO1, FTO, TMEM65, COL10A1, TACC3, FBXO16, PATE1, MAB21L4, CDC45, TPX2, DRG1, PLXNA2, C5orf46, FANCI, H2AX, RAI2, PPAT, RRM2, ARMCX4, HIPK2, GMDS, WNT2, CENPE, PATE2, QPRT, CDR2L, CFAP69, CTSF, ZFP69B, ZNF418, BAG2, GPR19, NREP, UNK, CILP2, HJURP, USP53, AAGAB, CREB3L1, GPR137B, MMP3, ZNF492, GJB2, CCN4, UTP18, CST1, SDC3, CD177, MYO1D, ALDH5A1, SPAG5, ADAMTS6, AKAP1, ZNF662, CENPW, PEX6, CLIC3, POSTN, HMGB3, DNMT3B, ZDHHC2, MYBPC1, FIRRM, PSMB3, RHOBTB1, MMP1, KIF21A, CFAP100, PLAU, MAGOHB, CFAP300, SLC7A5, PRICKLE2, KIF14, INTU, AKAIN1, HELLS, CASZ1, EGLN3, TRAFD1, TMEM40, SGO2, TMEM132A, THNSL2, SLC2A1, NUDCD1, ASPM, CDC25A, MKI67, UBE2T, CCNB2, PHGDH, ICA1L, ONECUT2, GAD2, NICOL1, NKX3-2, BLM, CRIM1, CDH11, IGFL2, SRPX2, PLLP, MFAP2, P4HA3, UHRF1, SLC14A1, RFX3, CCDC77, CDC6, CDKN2B, PLAUR, KIF15, FUT3, PTTG1, KRT80, UBE2S, PTHLH, KIF4A, SUV39H2, GPX2, PHYHD1, CHPT1, EXOSC4, KNSTRN, NEIL3, RACGAP1, ST6GAL2, NTAQ1, MAD2L1, FKBP1B, NT5DC2, PIGC, SPSB1, ZNF594, SPATA6, MTUS1, LANCL3, PLOD2, ANG, EPYC, GFUS, MCM6, E2F7, FBN2, ITPR1, ZNF608, CST3, CDRT4, KLHDC1, LCT, NMU, PTRH2, VCAN, GSDMC, EPHB4, RBL1, PRAG1, SPC24, PITX1, TGFBR1, CDCA3, SUGCT, TGFBI, ZNF559, TMEM132E, GATM, NANOG, CYBRD1, PMEPA1, ESPL1, KANK4, FTCDNL1, ORC6, TEX9, PARPBP, PDLIM1, CYP3A5, WLS, THY1, HOMER3, ECE2, RTN1, CEMIP, OSBPL1A, HMGCS1, ZXDA, ITGA10, BNIPL, SNX8, AGO2, E2F1, RPP25, NEK2, SLC33A2, SLC25A4, ACTL9, WDR4, RIDA, SLC35B1, TRAF4, KCND2, FUCA1, PTPRD, EGR3, AFAP1L2, TRIP13, TBC1D8B, RUNX2, ALDH1L2, LMNB2, PSD3, TARBP1, GRAMD1C, SACK1D, PPP2R1B, ZNF177, NIBAN1, DIO2, SAPCD2, SULF2, PSRC1, ADRB1, DDIAS, RAPGEF4, BNC2, PLAAT3, GCHFR, ATL1, AHNAK, ZNF623, TBC1D31, NDC80, CKS2, NPTX2, AURKA, BRCA2, DHTKD1, CHML, FBN1, JHY, ITGBL1, PDE4A, SULF1, MLLT3, TMEM178A, TMSB15A, IFT74, NSUN7, TCN1, EPOP, TK1, HDIP1, AUNIP, S100P, CHMP4C, GPSM2, DHPS, COL1A2, RELL1, ACSS3, EDIL3, HSD17B6, MAP2K4, CMYA5, MTBP, RMI2, GPR180, LAPTM4B, CENPH, GINS4, LRRC49, ZKSCAN7, STMN1, CKS1B, DLGAP5, NRP2, PPP1R3B, KIAA1549L, GRIA1, SLC2A13, PGBD4, MMP11, UMODL1, IDH2, GEN1, MXRA5, EVA1A, GINS1, FANCB, CLU, E2F8, SMC4, CCNB1, POLE2, CCNE2, EPOR, FAM221A, DNA2, TNFRSF12A, C16orf89, GGH, ERICH3, COL5A3, SPATA31F1, CGNL1, SPP1, CTHRC1, CHIC1, GSTM1, PRAME, ASPN, KLRG2, MICAL2, TMEFF2, BUB1B, ASCL2, IDI1, RNASE4, DIRAS3, PER3, CITED2, DDIT4, PNP, PRC1, PCDH19, C8orf76, NCAPG2, COL4A6, BORA, NCAPH, CYB5D1, LRRC69, RAB23, ADRA2A, DNAI3, DNAH14, CIP2A, UNC80, DACT1, COMP, IQGAP3

Column: 12672_2025_3972_MOESM2_ESM.xlsx-gene-symbol
Genes (13): TREM1, BCL2, TMEM45A, KRT80, CASP14, EDIL3, RTN1, MYCN, EGLN3, CXCL8, TMEM40, CX3CR1, EPHX2
